Paper: PMC4265064
Source: Rummagene, which extracts columns of genes from supplementary tables. Genes are given as human symbols even where the study used another organism, and not in the table's order.

Column: acn30001-0926-sd2.docx-0-LIFR
Caption: 46,XX. DNA sequencing identified homozygosity for a novel missense variant c.2170C>G in LIFR (Fig. **S1**)  The table lists all unusual genetic findings on the patient′s chromosome 5. The list shows the ten variants with a frequency of less than 0.01 in the 1000Genomes database, plus the LIFR variant
Genes (10): TENM2, ARRDC3, PCDHAC2, PCDHA3, CMYA5, PCDHB14, PCDHGA3, CHSY3, AGGF1, DTWD2
